Paper: PMC11436755
Source: Rummagene, which extracts columns of genes from supplementary tables. Genes are given as human symbols even where the study used another organism, and not in the table's order.

Column: 41598_2024_73023_MOESM2_ESM.xlsx-Table_S3-Unnamed_5
Genes (285): ABCC6, ACAN, ACTL6B, ADAMDEC1, ADH1C, AKAP3, AMN, AMPD1, ANHX, ANKRD65, ANKS4B, ANKUB1, ANO5, ARL13A, ARMH1, ASCL3, ASIC3, ASXL3, ATOH7, AZU1, B3GALT9, B4GALNT3, B4GALNT4, BEX2, BMP8A, BPIFA1, BSPRY, C21orf140, CA12, CALB2, CALCR, CAMKV, CAMP, CAPN11, CATSPER3, CATSPER4, CATSPERB, CCDC116, CCDC148, CCDC196, CCKAR, CD177, CDHR5, CES3, CFAP206, CHD5, CHRDL2, CHRM2, CHRNB2, CIMAP1D, CIMIP2A, CLCA2, CLDN16, CNFN, COL11A1, COL17A1, COL9A2, CPA4, CRHBP, CRYBB3, CRYGN, CUX2, CYP26A1, CYP27C1, DDN, DDX4, DLX2, DLX6, DMP1, DMRTA2, DRD1, DYDC1, E2F7, ECT2L, EDN2, EFNB3, ESRP1, EVX2, FAM216B, FAM228A, FAT3, FGF23, FSCN2, GABRB1, GABRB2, GADL1, GBX1, GJA10, GNMT, GNRH2, GP5, GPC2, GPR31, GPR85, GPRIN1, GRIN2B, GRM3, GRXCR2, GSTO2, GUCA2A, GUCY2D, GZMB, H1-8, H2AC13, H2AC14, H3C7, HBM, HECW1, HIPK4, HOXD12, HOXD13, HSD17B3, HYAL4, IBSP, IFITM10, IGSF23, IL1RAPL1, IQCN, IZUMO1R, KBTBD12, KCNA1, KCNE2, KCNIP4, KCNJ1, KIAA2012, KLC3, KLHDC8A, KLHL35, KRT222, LCN10, LCN15, LHX2, LHX3, LINGO3, LIPI, LMNTD2, LRP1B, LRRC14B, LRRC15, LRRC63, LY6G6C, LYPD8, LYZL6, MAB21L2, MAEL, MAP6, MAPK10, MARVELD3, MAT1A, MATCAP2, MEPE, MINAR1, MLANA, MMP3, MOGAT1, MORN3, MORN5, MPL, MROH2B, MSH4, MSTN, MTCL3, MYBPC1, MYMK, MYO18B, NALF1, NANOS2, NEB, NLRP12, NLRP5, NLRP6, NOX1, NPBWR1, NPM2, NRG1, NT5C1A, NUDT11, ODF4, OLFM1, OLFM4, OR2J1, OR2W1, OR6S1, OTOA, OTOP3, OTOS, OVOL1, P2RY4, PABPC1L, PANX3, PAX3, PAX6, PCDH8, PCDHA2, PCNX2, PEAK3, PERM1, PEX5L, PGLYRP4, PHEX, PHF21B, PIP5KL1, PLA2G12B, PLD6, PLS1, POPDC2, POU4F1, PPP1R27, PPP1R3A, PRG3, PRRT3, PRSS35, PRSS50, PSD2, PTH2R, RBM44, RBPJL, RGSL1, RHCG, RHO, RNASE11, RNF222, RNF224, ROS1, RUFY4, SCN1A, SDR9C7, SEC14L3, SERPINA11, SERPINB4, SGPP2, SHC3, SHISA2, SHISAL2B, SHOX, SIDT1, SLC12A3, SLC25A2, SLC26A9, SLC4A8, SLC6A12, SLCO1A2, SMIM15, SPAG17, SPATA17, SPATA45, SPATC1, SPATC1L, SPINT1, SSTR2, SSX5, ST14, STMND1, STX19, STX1B, SYT1, TAFA1, TAS1R2, TAS2R42, TAT, TBX4, TEDDM1, TERT, THAP10, TMEM171, TMEM221, TMEM229A, TMEM63C, TMEM89, TMPRSS2, TMPRSS9, TMT1B, TNN, TRPM5, TRPV6, TSPOAP1, TULP1, TXLNB, UTS2, VPREB1, VWA3A, VWA5B1, WNT8B, ZFR2, ZP3

Column: 41598_2024_73023_MOESM2_ESM.xlsx-Table_S4-Unnamed_5
Genes (104): ADCYAP1, ALK, ANO2, APCS, APOC2, APOC4, AQP4, ARHGEF5, ASTN1, B3GAT2, CALCB, CES1, CIMIP2C, CLDN20, COL4A3, COL4A4, CPA6, CPN1, CTNNA2, CYP11A1, CYP2E1, DAW1, DCST1, DGKI, DPP6, DRAXIN, DRP2, DUOX1, DUOXA1, ELAVL2, ERICH2, ERLN, FAM131C, FAM43B, FOXF2, GJB5, GPR12, GRID2, GRM4, HCN4, HOXC12, HOXC13, IGSF1, IL13, IL13RA2, IL21, ISL1, ITIH1, KCNIP1, KCNJ9, KCNK9, KHDRBS2, KIF1A, KNG1, KREMEN2, KRT24, KRT75, LAD1, MAG, MMP27, MUC15, MUSK, MYF5, MYH2, MYL2, NEFH, NEFL, NEFM, NKAIN2, NPAS1, NXPH1, OSTN, PAX9, PCP4, PLG, PNCK, PON1, RAVER2, RBFOX1, RESP18, SCNN1B, SEC14L5, SEMA3E, SEZ6, SLC12A5, SLC25A48, SLC6A15, SLC7A14, SMCO3, SPATA18, SPINK6, TACSTD2, TAFA4, TLL2, TMC1, TNS4, TOX3, USH1G, VAX2, VSNL1, VXN, ZBED2, ZIC1, ZIC4

Column: 41598_2024_73023_MOESM2_ESM.xlsx-Table_S5-Unnamed_5
Genes (52): ABCA13, ACTRT2, ADARB2, ARHGAP36, ARPP21, CACNA1F, CADM2, CALCB, CCDC180, CCL11, CIB3, CLDN6, CNTN2, DMRT3, DYNLT5, FABP2, FCRLA, FGF21, FRMD5, GABRB3, GABRD, GLYATL3, GRID2IP, H2BC11, H2BC7, IZUMO1, LRRN4, MC1R, MIOX, NEUROG2, NRCAM, NXPE2, PCP2, PFN3, PIWIL4, PROC, PRR30, PTPRN2, RASL10A, REN, SACK1F, SEC14L4, SLC28A2, SLC4A9, SOX11, STPG2, TEX11, USH1C, VPREB3, WNT7B, XIRP1, ZNF536

Column: 41598_2024_73023_MOESM2_ESM.xlsx-Table_S6-Unnamed_5
Genes (54): A1CF, ALAS2, ANKRD55, ATP8A2, BRINP2, C19orf85, CCNO, CCNP, CDH22, CFAP221, CHRM1, CHRM5, CLRN2, COL9A1, CRB3, DNAH3, DRGX, FABP12, FAM3D, FLACC1, GPR15, IL4, KCNS2, KRT7, MATN1, MEI4, MINAR2, MOV10L1, MYH15, MYO3A, NAGS, NEUROD4, NLRP13, NOS1, OR4N4, OR6F1, PAH, PDE11A, PHGR1, PIWIL2, PRLH, PTCHD4, RAB39B, REC114, S100Z, SAXO1, SERPINB12, SERPINE3, SLC1A2, SMPX, SNTG1, SYNGR4, TFAP2C, TIFAB

Column: 41598_2024_73023_MOESM5_ESM.xlsx-Table_S10-Unnamed_10
Genes (18): ASPHD2, ATP6V0D2, BDH1, CDS1, EMID1, GDF5, GSTA3, KCNIP3, NAALADL1, SERPINE2, SHROOM2, SLC9B2, STRA6, SYT17, SYTL1, TMEM132E, TPRG1, ZSCAN30

Column: 41598_2024_73023_MOESM5_ESM.xlsx-Table_S11-Unnamed_10
Genes (18): ADCY5, ADTRP, BAIAP3, BARHL2, CCDC141, CD209, CLEC4G, CNMD, DHCR24, MT1A, MT1E, OSMR, PRND, PTX3, SLC11A1, SLC7A8, TNFSF13B, VEPH1

Column: 41598_2024_73023_MOESM5_ESM.xlsx-Table_S12-Unnamed_10
Genes (36): ACTG2, ADAM23, ALB, ANGPTL7, CACNA1G, CBLN2, CENPN, CIT, CNN1, DES, EN1, ENHO, ENTPD2, FAM107A, FLNC, GALNT15, GNAO1, GPR143, GPX3, HOOK3, HS3ST2, KIR2DS1, LIFR, LMOD1, MATN3, OTULINL, P2RX1, PRND, PTGIR, RAMP3, RGS7, SVOP, TMEM132C, TRPA1, UHRF1, WWC1

Column: 41598_2024_73023_MOESM6_ESM.xlsx-Table_S13-Unnamed_10
Genes (10): CCN1, CCN5, CDC20, DUOX2, EGR1, FUT7, IL20RA, SCTR, SGK1, TPRG1

Column: 41598_2024_73023_MOESM6_ESM.xlsx-Table_S14-Unnamed_10
Genes (11): ACKR1, CNTN4, COL1A1, HNF4A, HS3ST3B1, MT1E, MT2A, OSBP2, S100A12, SHROOM2, TENM1

Column: 41598_2024_73023_MOESM6_ESM.xlsx-Table_S15-Unnamed_10
Genes (33): ANXA8L1, ARC, CBLN2, CD27, CDHR1, CPA3, DDAH1, DLX4, DUOX2, DYNC1I1, EMILIN3, GIPR, IGF2BP3, IKZF2, JAML, JCHAIN, LNPEP, LYZ, MAMDC2, MS4A7, MSMO1, MZB1, NPTX1, RNPC3, SLIT2, STAR, SVOP, TBX5, TCF23, TF, TKTL2, TRPM2, UCHL1

Column: 41598_2024_73023_MOESM7_ESM.xlsx-Table_S16-Unnamed_10
Genes (9): CHRNA3, CP, DSG2, FBXL16, GALNT17, GLP1R, OTUD7A, PTHLH, RTL1

Column: 41598_2024_73023_MOESM7_ESM.xlsx-Table_S17-Unnamed_10
Genes (62): ACLY, ADRA2B, AGMO, AGRN, AK5, AKR1C4, APCDD1, ARNT2, ASPM, BMP5, CDH26, DDIT4L, DENND2D, EMILIN2, FADS2, FCGR2B, FHL1, FLRT3, GALNT15, GARIN1A, GDF10, GFRA2, GLIPR1, GPR183, GPX3, GRIP2, HP, HSPA2, IGF2, IL6, ISM1, ITIH5, JPH4, LDLR, LSS, MASP1, MEDAG, MID1IP1, MT1E, MT2A, MXRA5, NTM, OSBP2, PCDH1, PCSK6, PDGFRL, PDLIM3, PHLDA1, PLEKHA6, PLOD2, PLXDC2, PTGER3, PTGIR, RGS7, ROBO4, S100A2, SARDH, STMN1, STYK1, TECTB, TMEM97, TRIB1

Column: 41598_2024_73023_MOESM7_ESM.xlsx-Table_S18-Unnamed_10
Genes (83): AAK1, AFF4, ALDH3A1, ARFGEF3, ATP6V0C, BDP1, BEX3, C1QTNF6, C2CD4B, CA3, CCL8, CDC42EP5, CDH2, CEP350, CLOCK, COL6A5, CRP, CTNNA2, DENND5B, DLX4, DUOX1, DUOXA2, DYNC1I1, ECRG4, FAM199X, FGF18, HIPK2, HOOK3, IFI6, IGF2BP3, IL6, INO80D, KERA, KIAA1755, KIT, LHFPL3, LIFR, LNPEP, LRRC17, LRRC55, MAP3K2, MAP3K7CL, MCHR1, MEST, NF1, NFAT5, NPTX1, NREP, NRIP1, NTRK3, PAK3, PARD3B, PHC3, PLA2R1, PTPN11, RAB3B, RC3H1, RGS4, RNF152, SCG5, SESN3, SLC2A1, SLC2A12, SLC2A5, SLC4A4, SMPD3, SOX5, SPIN2B, STC2, TAOK1, TBX20, TMEM92, TMOD2, TTBK2, UCHL1, USF3, VGLL3, WNT5B, WWC1, ZBTB20, ZBTB41, ZFHX4, ZNF704

Column: 41598_2024_73023_MOESM8_ESM.xlsx-Table_S19-Unnamed_9
Genes (13): ADCY5, ATP2A1, CD209, CDH2, FGGY, ITM2C, NR4A3, OSMR, PAIP2B, PPP1R14C, SLC35B1, TEKT3, VIT

Column: 41598_2024_73023_MOESM9_ESM.xlsx-Table_S24-Unnamed_9
Genes (21): ADRA2B, ANGPTL1, ATP6V0C, BCL2L14, C2CD4B, CCL8, CXCL3, EIF1B, FAM241A, FRA10AC1, HSD17B11, IL6, LNPEP, MT-ND5, MT1E, MYC, NRXN1, PCDH1, RGS4, SLC35A1, STX2

Column: 41598_2024_73023_MOESM10_ESM.xlsx-Table_S25-Unnamed_9
Genes (7): ACKR1, AVPR2, CCL14, CCN1, KLF2, MT1E, PLEKHG7

Column: 41598_2024_73023_MOESM10_ESM.xlsx-Table_S26-Unnamed_9
Genes (9): CCN1, EGR1, FOS, IER2, KLF2, MNS1, PGLYRP2, SNAI1, STAR

Column: 41598_2024_73023_MOESM11_ESM.xlsx-Table_S28-Unnamed_8
Genes (59): ADRB1, AJAP1, ANKRD37, ASB4, ATP8B3, CA4, CNIH3, COLGALT2, COLQ, CTBS, CTU1, CXCL11, CXCL9, CYP26B1, DKK1, DNER, DUSP10, FBXO48, FCGR2B, FZD9, GABRR1, GADL1, GBP2, GNLY, GUCY2C, HCN1, HSPA4L, IDO1, KASH5, KLK10, KLRK1, MIS12, MLC1, MPP2, MYF6, NRXN1, OPRL1, PDK4, PLXNA4, POGLUT1, PSAT1, PTPRQ, RGS2, RGS6, S100A1, S100A9, SAMD15, SFRP5, SHANK2, SHD, SLC19A3, SPRY3, SYTL3, TIGIT, TMEM156, TNFRSF6B, TSKS, TSNAXIP1, UCP2

Column: 41598_2024_73023_MOESM11_ESM.xlsx-Table_S29-Unnamed_8
Genes (5): ACTN2, ACVR1C, JCHAIN, PREX2, SVOP

Column: 41598_2024_73023_MOESM11_ESM.xlsx-Table_S30-Unnamed_8
Genes (25): ACVR1C, CATSPERD, CXCL3, DAPP1, DIRAS3, DNER, H1-4, HOOK3, INO80D, LNPEP, MATCAP2, MIB1, NCBP2AS2, NFAT5, PREX2, PRG4, RGS1, SESN3, SFTPA1, SLCO4A1, TEX9, USF3, ZBTB20, ZNF3, ZNF704

Column: 41598_2024_73023_MOESM11_ESM.xlsx-Table_S31-Unnamed_8
Genes (472): AADAT, ABAT, ABCB8, ACADSB, ACADVL, ACE2, ACO2, ACOX2, ACTB, ADAM8, ADAM9, ADAMTS1, ADAMTS20, ADGRG3, ADGRG5, ADORA2A, ADRB3, AGT, ALDH6A1, ALDH8A1, ANKRD35, AOAH, AOC3, APOL3, APOLD1, ARHGAP9, ARNT2, ASGR2, ASNS, ATF3, ATF5, ATP1A1, B3GNT7, BATF, BATF2, BCKDHB, BCL2A1, BCL2L14, BOLA3, BSG, CCDC88B, CCL1, CCL2, CCL3, CCL4, CCL5, CCL8, CCN1, CCR7, CD101, CD1D, CD1E, CD2, CD22, CD24, CD27, CD274, CD37, CD3D, CD3E, CD3G, CD4, CD48, CD5, CD52, CD6, CD68, CD69, CD7, CD72, CD74, CD83, CD8A, CD8B, CD96, CDC25B, CDS1, CFAP184, CFAP99, CGN, CHAF1A, CHRNA1, CIITA, CLEC10A, CLEC6A, CNR2, CNTN1, CNTNAP1, CNTNAP4, COA7, COL8A1, CORO2A, CPN2, CREG2, CRYBG2, CSGALNACT1, CST7, CTSW, CXCL10, CXCL11, CXCL2, CXCL9, CXCR3, CXCR4, CXCR6, CYCS, CYFIP2, CYP26B1, CYP27B1, CYP2F1, CYP4F2, CYP8B1, CYSLTR2, DAPK2, DAPP1, DDAH1, DECR1, DHCR24, DLD, DLL4, DLX3, DNAH10, DNAJB13, DNER, DRC11, DUSP1, DUSP2, DUSP4, DUSP5, DZIP1L, EFHB, EGR1, EGR2, EGR3, EMILIN3, ENTPD2, ENTPD5, ENTREP1, EPM2A, EPOP, EPSTI1, ERBB3, ETFA, ETFDH, EVI2A, EVI2B, FADS1, FADS2, FAM110B, FANCD2, FASN, FCGR3A, FGD2, FGG, FGL1, FOSB, FOXD3, FYB2, G6PD, GADD45A, GARIN1A, GBP2, GBP4, GBP5, GFRA2, GFRA3, GFRA4, GGT7, GIMAP4, GIMAP5, GIMAP7, GIPC2, GK, GLP1R, GLUL, GNLY, GOSR1, GPAM, GPR132, GPR68, GPRIN3, GPT2, GRP, GSTP1, GZMA, HACD2, HAGH, HES1, HHEX, HIGD1A, HINT3, HNF4A, HOGA1, HOOK1, HOPX, HOXA13, HSD17B12, HSH2D, HSPA9, ICAM3, IDO1, IGFBP1, IGFBP2, IGFLR1, IGSF6, IKZF1, IKZF3, IL10, IL10RA, IL12RB1, IL1RN, IL2RB, IL2RG, IL33R, ILDR2, INSC, IRF7, ISG15, ITGAL, ITGB7, ITIH3, ITK, JAKMIP1, KCNB1, KCNJ2, KCNMB1, KIAA0513, KIF5B, KIR2DL5A, KIR2DS1, KLHDC7A, KLRG1, LAIR1, LAMP3, LAT, LBH, LCK, LCP2, LCTL, LDAH, LEF1, LHCGR, LPAR3, LPIN1, LRPPRC, LYNX1, LYPD3, MAMDC2, MAOB, MAP4K1, MAPK4, MATK, MB, MCCC1, MCEE, MCM10, MCM8, MDH2, MDK, ME1, MECR, MEOX1, MMUT, MOGAT3, MPEG1, MRAS, MRO, MSI2, MT-CO1, MT-ND4L, MUSTN1, MX2, MYC, MYLK3, MYO1G, MYOM3, MZB1, NDUFA10, NDUFAF5, NDUFAF7, NDUFS1, NDUFS2, NEURL2, NEURL3, NIBAN3, NLRP1, NPC1, NPTX1, NR4A1, NR4A2, NR4A3, NRTN, NTM, NUP210L, OAS2, OCA2, OPA1, OPRL1, OSGIN2, OXCT1, P2RY6, PAPLN, PCCA, PCK2, PER2, PFKFB2, PGA5, PHACTR3, PIK3R5, PILRA, PIR, PLEKHH2, PLEKHH3, PLK3, PLPPR1, PLTP, PM20D1, PMAIP1, PMPCB, PPARGC1B, PPP1R1A, PPP1R36, PRELID3A, PRF1, PRKAA2, PRODH, PRSS33, PSMB9, PSRC1, PTGES2, PTGS2, PTPN7, PTPRC, PTPRE, PTPRN2, PTPRZ1, PVRIG, PYCR1, RAB3IP, RAC2, RALYL, RASAL3, RASGRP2, REEP1, RETSAT, RGS1, RGS14, RGS22, RIPOR2, RND1, RNF122, RUBCNL, RUNX3, S100B, S1PR4, SCG3, SCIMP, SCML4, SCN2B, SCN4B, SCNN1D, SCP2, SDC4, SEMA4A, SEPTIN1, SERPINA5, SESN2, SGPL1, SH2D2A, SH3BP1, SIRPB1, SIT1, SLA2, SLAMF7, SLC12A5, SLC12A8, SLC15A3, SLC16A7, SLC1A3, SLC25A1, SLC25A21, SLC25A3, SLC25A36, SLC25A4, SLC25A45, SLC26A2, SLC26A7, SLC27A3, SLC2A6, SLC39A12, SLC4A1, SLC4A4, SLC6A2, SLC7A11, SLC7A8, SLC9A2, SLITRK6, SNAPC5, SNX20, SOX10, SPATA13, SPIN2B, SPN, SPOCK2, SPON1, SPRY2, SPRY4, SPTB, SRRM5, SRXN1, STK32B, STRBP, STS, STXBP6, STYK1, SUSD3, SYT17, SYTL1, TACR2, TAGAP, TBATA, TBC1D10C, TBX21, TCAF2, TCEA3, TCF21, TENM3, TFAP2A, THRSP, TIFA, TIGIT, TKT, TKTL1, TLR7, TLR9, TM7SF2, TMCO2, TMED6, TMEM132C, TMEM151A, TMEM156, TMEM82, TMIGD3, TNFAIP3, TOX2, TP53INP2, TRAP1, TRAT1, TREML2, TRIB3, TRPV2, TRUB2, TTLL9, TUBA4A, TUBB2A, TUBB6, UBA7, UBASH3A, UBD, UQCRB, UQCRC2, UQCRFS1, VDAC2, VIL1, VLDLR, VSTM2L, YDJC, ZAP70, ZBP1, ZNF106, ZNF608, ZNF683

Column: 41598_2024_73023_MOESM11_ESM.xlsx-Table_S32-Unnamed_8
Genes (47): ABCD2, ADAMTS15, ADAMTS20, ARNT2, ATF3, CCN1, CD1B, CDKN1C, CPED1, CPN2, CYP8B1, DBT, DLX3, DLX4, DNER, DUSP1, DUSP2, EGR3, EIF4EBP1, ENTREP1, GPAT3, INHBB, KRT75, LIF, LRRC55, ME3, MPP2, MYC, NKD1, NTM, OSGIN1, PFKFB2, PHACTR3, PHLDA1, RIMS3, S100A5, SCG3, SESN2, SLAMF7, SLC26A2, SLC9A2, TBATA, TPM1, TRIB3, TUBB2A, TUBB2B, VWCE

Column: 41598_2024_73023_MOESM11_ESM.xlsx-Table_S33-Unnamed_8
Genes (123): AAK1, ABAT, ABCD2, ADAMTS20, APOLD1, ARNT2, BCL2L14, BMP2K, BMP5, BMPR2, C2CD4B, CA2, CCDC152, CCL8, CCN1, CCNL1, CDC42EP5, CDH26, CDK3, CDK6, CENPF, CEP350, CHI3L1, CIART, CLDN15, CLEC11A, CLK1, CLK4, CLOCK, COL11A1, CPN2, CXCL3, DBP, DNER, DUSP1, DZIP1L, EDIL3, EEA1, ELF3, ENPP5, EXOC1L, FLVCR1, FOXP3, GAN, GARIN1A, GLIPR1, GPR68, GPT2, HOOK3, HOXD3, HOXD4, HP, IGF2, IGF2BP2, IL6, INO80D, KCNJ11, KCNN2, KIAA0408, KIF5B, LGALS4, LIFR, LNPEP, LUC7L, LXN, MAP3K2, MAPK15, MBNL3, MSS51, MT1E, MTARC1, MYC, NALCN, NBEAL1, NFAT5, NRXN1, NTM, NTS, NUP210L, OPRL1, OSGIN1, PADI2, PDZRN3, PFKFB2, PGAP1, PHACTR3, PLCB1, PLK2, PPP1R14C, PRKAA2, RBP1, RGS1, S100A2, SCG3, SCN2A, SEMA5A, SESN2, SESN3, SFTPA1, SLC26A2, SLC27A3, SLC4A4, SLC66A3, SLC7A11, SNCG, SPRY1, SRXN1, STMN1, STYK1, TAOK1, TLCD3B, TMEM35A, TNPO1, TRIB3, TRPV4, TSPAN6, UBN2, UHMK1, USF3, VWCE, YBX2, ZBTB20, ZNF81

Column: 41598_2024_73023_MOESM11_ESM.xlsx-Table_S34-Unnamed_8
Genes (416): ABCA3, ABCA7, ABCB8, ACADS, ACADVL, ACBD7, ACE2, ACKR2, ACO2, ACOX2, ADAM32, ADAMTS17, ADAMTSL1, ADARB2, ADRA1D, AGAP2, ALDOA, AMDHD1, ANKRD22, AOAH, AOC3, AP3B2, APOL3, ARHGEF19, ARHGEF26, ARMC12, ASB4, ASMTL, ATP12A, ATP1A1, ATP5MC1, AVPI1, B9D1, BCL11B, BTBD16, C7, CALR3, CCBE1, CCDC157, CCL1, CCL4, CCL5, CCN5, CCR4, CD101, CD180, CD2, CD27, CD274, CD38, CD3D, CD3E, CD3G, CD52, CD69, CD74, CD8A, CD8B, CD96, CD99, CDC20, CDC25A, CDS1, CEACAM19, CFAP184, CHAF1A, CHRNA1, CHRNA5, CHRNB4, CNIH2, CNTNAP1, COA7, COL6A5, COL8A1, CORO2A, CORO6, COX5A, CPN2, CPT2, CPXM2, CREG2, CRYM, CSNK2A2IP, CST7, CTSW, CXCL10, CXCL11, CXCL9, CXCR3, CXCR4, CXCR6, CYC1, CYCS, DBP, DKKL1, DLAT, DMRT3, DNAAF19, DNAH10, DNAH17, DNAJB13, DNAJC6, DOK6, DPYSL3, DSP, DUOX1, DUOX2, DUOXA2, DUSP15, DZANK1, EFHB, ELOVL3, ELOVL5, EMC3, EML6, ENDOG, ENTPD8, EOMES, EPOR, ERICH5, ESRRA, ETFDH, ETV5, EXTL1, FABP7, FAM110B, FAM110C, FAM180A, FAM228B, FANCD2, FASLG, FBP2, FCGR3A, FER1L5, FGFR2, FILIP1L, FLT3LG, FOS, FRRS1, FUT7, G6PD, GABRR1, GALE, GATM, GBP2, GBP4, GBP5, GCAT, GCNT3, GCNT4, GDE1, GFI1, GGT7, GIMAP4, GIMAP5, GIMAP7, GJB2, GK, GLRX2, GNAZ, GNLY, GOT1, GPC3, GPM6A, GPR171, GPR37, GPR37L1, GPRIN3, GPT2, GRB7, GRIK4, GYS2, GZMA, GZMK, GZMM, H2AC6, HACD2, HCST, HIC2, HIGD1B, HINT3, HNF4A, HOGA1, HOPX, HP, HSD17B14, HSPA9, HTR1B, HTRA4, IDH3A, IDI1, IDO1, IFRD2, IGSF10, IGSF11, IKZF3, IL12RB1, IL17B, IL18RAP, IL1R1, IL2RB, ILDR2, INCA1, ITGA8, ITK, ITPK1, KASH5, KCNB2, KCNK1, KCNK7, KIAA0408, KIAA0513, KIF14, KIF5A, KIR2DS1, KLF5, KLHDC7A, KLRD1, KLRG1, KRT78, KRT79, LAMB3, LCK, LPIN1, LRP11, LRRC8C, LRRN1, LY6E, LYNX1, LYPD3, LYSMD2, MAP3K7CL, MAPT, MB, MCEE, MCM10, MCRIP2, MDGA1, MDH2, MDK, MEGF6, MFSD12, MOGAT3, MOSPD1, MPC2, MRO, MT-CO1, MT1E, MUC1, MUSTN1, MYF6, MYLK3, NAPSA, NDUFA12, NDUFAF7, NDUFS2, NDUFS8, NDUFV1, NFE2L3, NKD2, NPTX1, NR2E1, NR4A3, NRG2, NT5C, NT5E, NTM, NTMT1, ODAD4, OLFML3, ORM1, P2RY10, P2RY14, P2RY6, P4HA3, PAPLN, PDE11A, PDHB, PDPN, PER2, PFKFB2, PHACTR3, PKD2L1, PKHD1L1, PLP1, PLPPR1, PM20D1, PMAIP1, POLA2, POLE, POLN, POU2AF1, PPARGC1A, PPARGC1B, PPIF, PPP1R36, PRAP1, PRF1, PRKAA2, PRODH, PRRG3, PTGES2, PTN, PVRIG, RAB3IP, RASAL3, RASD1, RASGRP1, RDH10, RDM1, RERGL, RETSAT, RIPOR2, RSPH14, RUNX3, S100A1, S100B, S1PR4, SACK1D, SALL4, SBK2, SCD, SCD5, SCEL, SCN2B, SCNN1D, SCP2, SEMA3D, SEMA7A, SEPTIN1, SERHL2, SERPINA5, SFXN4, SH2D2A, SH2D5, SH3BGRL2, SIT1, SLA2, SLC10A1, SLC11A1, SLC12A8, SLC19A3, SLC25A13, SLC25A20, SLC25A3, SLC25A36, SLC25A4, SLC25A41, SLC25A5, SLC26A2, SLC26A8, SLC27A3, SLC2A4, SLC2A8, SLC4A1, SLC6A8, SLC7A8, SLCO4C1, SNRNP25, SPATA33, SPEF2, SPIRE2, SPTB, SRRM5, SRXN1, SUSD3, SV2A, SYNGR1, SYTL1, TACR2, TBATA, TBC1D20, TBX21, TCAP, TCF21, TEF, TG, TGM3, THEM6, THRSP, TIGD2, TIGIT, TIMM23, TLCD2, TMED6, TMEM132C, TMEM182, TMEM35A, TNFAIP3, TNFRSF19, TNFSF13B, TOMM5, TOX2, TPRG1, TRAP1, TRAT1, TRIB3, TRIM31, TRPM2, TRPM3, TTC23L, TTR, TXNRD3, TYSND1, UBD, UCP1, UCP2, UQCRB, UQCRC1, UQCRC2, UQCRFS1, WDR86, YDJC, ZCCHC10, ZNF683, ZNF831

Column: 41598_2024_73023_MOESM11_ESM.xlsx-Table_S35-Unnamed_8
Genes (63): ADAMTSL1, AMDHD1, ANXA8L1, ASGR1, CADM1, CCNL1, CD27, CDHR1, CHRNA5, CNTN4, CPN2, DDAH1, DYNC1I1, DZANK1, ELOVL3, EPCAM, EPHA5, EPOR, ERRFI1, GAS1, GJA1, GPM6A, GPR176, H2AC18, IGFBP2, JCHAIN, KIF12, KLHDC7A, KLK7, MOSPD1, MS4A7, MYC, NKD1, NT5E, PAPLN, PDPN, PFKFB2, PFKFB4, PHLDA1, PKP2, PLTP, POPDC3, POU2AF1, POU3F1, PRG4, PTGS2, RSPO3, S100A5, SARDH, SBK2, SDC4, SHMT1, SLC26A8, SLIT2, SMIM10, STAR, TENM1, TGM3, TMEM35A, TNS4, UCHL1, UCP1, UNC5C

Column: 41598_2024_73023_MOESM11_ESM.xlsx-Table_S36-Unnamed_8
Genes (358): ABAT, ABCA3, ABCG2, ACACA, ACKR1, ACLY, ACSS3, ADAM9, ADAMTS1, ADAMTS10, ADAMTS15, ADAMTSL1, ADCY4, ADRA1A, AGL, ALDH6A1, ALS2CL, AMT, AMY2B, AP3M2, APOA1, APOLD1, AQP1, AQP3, ARFGEF2, ARL4A, ASB11, ATP12A, ATP9A, ATRNL1, BAIAP2L1, BAIAP2L2, BCL2, BCL2L14, BDKRB2, BMP5, BMX, BPI, C1QTNF3, C7, CACNA1D, CALR3, CARMIL3, CATSPERD, CATSPERG, CCDC142, CCDC152, CCDC186, CCDC197, CCDC85C, CCKBR, CCNL1, CCNL2, CD8B, CD99, CDK3, CDS1, CENPE, CEP72, CERS6, CERT1, CFAP184, CHAF1A, CHODL, CHRNA5, CHST7, CHST9, CIART, CLDN4, CLDN5, CLEC1A, CLK1, CLK4, CLRN3, CLUH, CNIH2, CNTN4, CNTNAP1, COL27A1, COL4A5, CPE, CPN2, CRAT, CREBZF, CSNK2A2IP, CXCL3, CYSLTR2, CYYR1, DENND1B, DHCR24, DLAT, DLL1, DNAH10, DNAJB13, DNER, DQX1, DRD2, DUSP1, EDNRB, EGFL8, EGFR, ELF3, ELOVL3, ELOVL5, EMB, EMCN, ENPP5, ENTPD8, EPB41, ERG28, ERN1, FAM167B, FAM199X, FAM53B, FANCD2, FFAR3, FGFR2, FHL1, FHL5, FILIP1L, FLT1, FNTB, FOXP3, FRRS1, FTCD, GABRE, GARIN4, GCNT1, GCNT3, GCNT4, GDPD3, GFPT1, GFRA4, GIPC2, GIPR, GJA4, GK, GNAT1, GNLY, GOT1, GOT1L1, GPAM, GPAT4, GPR17, GPR176, GPT2, GUCY1B1, HECTD2, HEPH, HES4, HEY1, HIPK2, HLCS, HNF4A, HOOK3, HOXD3, HOXD4, HPD, HS3ST3B1, HSD17B12, HSPA1A, HSPA6, HYAL2, ID4, IDO1, IGSF10, IGSF11, IL17D, INHBB, ITGA10, ITGA3, ITPK1, ITPRIP, JAM2, KCND3, KCNE4, KCNJ11, KCNK2, KCNN2, KDSR, KIAA0513, KIF5A, KIF5B, KLF2, KLHDC7A, KLHL24, KLHL31, KRABD3, KREMEN1, KRT78, LNPEP, LPIN1, LRRC58, LRRC8C, LUC7L, LY6E, LYPD1, MAFF, MAL, MAPK15, MBNL3, MIB1, MLEC, MNS1, MSANTD2, MSI2, MSS51, MT1E, MTARC1, MTMR11, MYBPHL, MYC, MYH14, MYH3, MYOZ3, NADK, NAMPT, NAPB, NDRG4, NFE2L3, NFKBIA, NFKBIZ, NGF, NOCT, NPC1, NXPE4, ODAD4, OGT, OPTC, OTUD1, P2RY14, PADI2, PANK3, PAPSS2, PARM1, PCNX4, PDLIM3, PFKFB2, PHACTR3, PIEZO2, PITPNM3, PKD2L1, PLCB1, PLEKHA7, PLEKHM1, PLK2, PLK3, PLN, PLP1, PLPPR1, PLVAP, PNLDC1, POLE, PPARGC1A, PPARGC1B, PPFIA2, PPFIA4, PPM1L, PPP5C, PRKAA2, PRKAR2A, PRLR, PRNP, PROM1, PRPF39, PRUNE2, PTPN11, PVR, RAB15, RASAL1, RASGEF1B, RASL11A, RBM24, RC3H2, RERGL, RETSAT, RGS1, RNASE1, RNF128, RORC, RPS6KA6, RSKR, S100A2, S1PR1, SACK1H, SARDH, SBK2, SCD, SELP, SEPTIN4, SERTM1, SESN3, SFTPA1, SH2D3C, SIK2, SLC18B1, SLC22A23, SLC23A3, SLC24A3, SLC25A13, SLC26A2, SLC26A8, SLC27A3, SLC2A3, SLC4A11, SLC4A4, SLC66A3, SLIT1, SORT1, SOX17, SPAAR, SPEG, SPIRE1, SPRY1, SPTB, SRXN1, STC1, STK32A, STK39, SUSD2, SYT15, TAB3, TAOK1, TBATA, TCIM, TENM1, TGM3, THRB, TIGD5, TLCD2, TMCC3, TMEM216, TMEM245, TMEM35A, TMEM44, TMOD4, TNFRSF10D, TNPO1, TOM1L2, TRIB3, TRPC1, TRPM3, TSPAN2, TSPEAR, TTC22, UCP1, UHMK1, USF3, VLDLR, VSIG2, VWA2, WDR27, ZBTB7A, ZMAT3, ZNF106, ZNF3, ZNF454, ZNF580
